Source: Rummagene, which extracts columns of genes from supplementary tables. Genes are given as human symbols even where the study used another organism, and not in the table's order.

Genes (17): ABL1, AXL, BTK, EGFR, ERBB2, ERBB4, IGF1R, ITK, JAK3, KDR, LCK, NTRK1, PTK2, PTK2B, PTK6, SRC, SYK
Column: pcbi.1005678.s018.xlsx-Bioactivity_Data-Unnamed_3
Caption: (a) Scatter plot between bioactivity values of 100 compound-kinase pairs (detailed in **S2 Table**)  Results of the experimental validation of bioactivities predicted to fill the gaps in the study of Metz et al.(XLSX)  Click here for additional data file

Genes (122): ABL1, AKT1, AKT2, AKT3, ALK, AXL, BLK, BRSK1, BTK, CAMK1, CAMK2B, CAMK2D, CDC42BPA, CDC7, CDK1, CDK2, CHEK1, CHEK2, CHUK, CLK2, CLK4, CSF1R, CSNK1D, CSNK1G1, CSNK1G2, CSNK1G3, DAPK3, DCLK1, DYRK1A, DYRK3, DYRK4, EEF2K, EGFR, EPHA2, ERBB2, ERBB4, FER, FES, FGFR1, FGFR3, FLT1, FLT3, FLT4, FRK, GSK3A, HIPK2, HIPK4, IGF1R, IRAK1, IRAK4, ITK, JAK2, JAK3, KIT, LCK, LIMK1, MAP3K20, MAP4K2, MAP4K4, MAP4K5, MAPK1, MAPK12, MAPK13, MAPK8, MAPK9, MAPKAPK2, MAPKAPK3, MAPKAPK5, MARK2, MARK3, MATK, MELK, MET, MINK1, NEK2, NEK4, NTRK1, NTRK2, NTRK3, PAK1, PAK4, PBK, PDK1, PHKG2, PIM1, PIM2, PIM3, PKN2, PLK1, PLK3, PLK4, PRKCD, PRKCI, PRKCZ, PRKD2, PRKD3, PRKG1, PRKG2, PRKX, PTK2, PTK2B, PTK6, RET, ROCK1, ROCK2, ROS1, RPS6KA3, RPS6KA5, RPS6KB1, SGK1, SLK, SRC, SRMS, SRPK1, STK17A, STK24, SYK, TAOK1, TSSK1B, TSSK2, TYK2, TYRO3
Column: pcbi.1005678.s019.xlsx-TIVOZANIB-Kinase
Caption: optimized model, we predicted the bioactivity of tivozanib against the set of 138 kinases (**S3 Table**)  Predicted target profile of tivozanib and the results of experimental validation.(XLSX)  Click here for additional data file

Paper: PMC5560747
